Paper: PMC8475515
Gene lists read by software from the paper's tables and supplementary files (Rummagene). Names were converted to human gene symbols, whatever the organism studied; row order is not kept.

Column: Data_Sheet_1.xlsx-Supplementary_data_1-id
Caption: genes were extracted from the expression matrix. A total of 47 genes were extracted (**Supplementary Data 1**)  Click here for additional data file
Genes (45): ACLY ACO1 ACO2 ALDH1L1 AMT ATIC CS DHFR DLAT DLD DLST FH FTCD GART IDH1 IDH2 IDH3A IDH3B IDH3G MDH1 MDH2 MTFMT MTHFD1 MTHFD1L MTHFD2L MTHFR MTHFS MTR OGDH OGDHL PC PCK1 PCK2 PDHA1 PDHA2 PDHB SDHA SDHB SDHC SDHD SHMT1 SHMT2 SUCLA2 SUCLG1 SUCLG2

Column: fgene-12-647152.nxml--Unnamed_0
Caption: MTHFD1, MTHFR, SHMT2, PCK2, PCK1, SDHD, IDH3A, PC, SDHA were not associated with survival (**Table 3**)  Univariate and Multivariable Cox hazard regression analysis for prognostic factorsAgeGenderMaleFemaleStageIIIIIIIVT (Tumor size)1234N (Lymph node metastasis)0M (Distant metastasis)GARTAMTMTHFD1LMTHFD1ATICMTHFRSHMT2PCK2PCK1SUCLG2P2SDHDIDH3AACLYPCSDHASUCLG1SUCLG2ACO2
Genes (18): ACLY ACO2 AMT ATIC GART IDH3A MTHFD1 MTHFD1L MTHFR PC PCK1 PCK2 SDHA SDHD SHMT2 ST6GALNAC4 SUCLG1 SUCLG2
